Gene lists read by software from the paper's tables and supplementary files (Rummagene). Names were converted to human gene symbols, whatever the organism studied; row order is not kept.

Genes (5): ABCC6 ALPL ENPP1 NT5E RPLP0
Column: biomedicines-10-01496.nxml--Gene
Caption: primers used with 2x SensiFAST SYBR HI-ROX mix (Bioline, London, UK) are presented in **Table 1**  Sequences of the primers. Legend: reverse and forward sequences of the primers used with with 2x SensiFAST SYBR HI-ROX mixABCC6ENPP1ALPLNT5ERPLP0

Paper: PMC9312703
